Paper: PMC7138933
Source: Rummagene, which extracts columns of genes from supplementary tables. Genes are given as human symbols even where the study used another organism, and not in the table's order.

Column: mmc1.docx-0-Gene
Caption: Multimedia component 1
Genes (6): IBSP, TRAF6, MMP9, BGLAP, SPP1, TRAP
